Paper: PMC10280479
Gene lists read by software from the paper's tables and supplementary files (Rummagene). Names were converted to human gene symbols, whatever the organism studied; row order is not kept.

Column: v1.xml-Table_1-Gene
Genes (8): ABCA3, ABCD1, CFTR, FBN1, PAH, TAFAZZIN, TGFBR1, TGFBR2
